Gene lists read by software from the paper's tables and supplementary files (Rummagene). Names were converted to human gene symbols, whatever the organism studied; row order is not kept.

Genes (1069): MYZAP, GPX1, ANXA8L1, GFRA1, SNTG1, TFF2, EBF2, CAPG, BARX1, PAMR1, PCDH8, DEPDC1, ARHGEF3, HPSE, MEIS1, PTGES, TMEM266, PLAGL1, MYO10, SLC14A2, GCNT3, NDP, PLOD2, RPS3A, BMP7, ADPRHL1, LMO2, SCN3A, TRO, PSRC1, IL1RAPL1, ITPKB, FBXO6, MAPT, SRY, SDR42E1, C11orf96, BMP4, SLC7A14, STATH, APLP1, MICAL2, GDF1, GGT5, CELF6, SLC35F3, SIM2, HSD3B7, ATF5, TNFSF15, TMEM220, PRICKLE1, CORO6, VWA5A, ZNF185, INHBA, SLC12A2, PTPRH, AHNAK2, ASTN1, MKI67, JUP, RTN1, HHIP, KNDC1, DDX3Y, REEP2, EPS8L2, MECOM, USP18, RSPO3, SLC35D1, LHX8, RGS17, TYMP, EDN1, TCF21, PTGIR, SLC12A7, SPRR2E, LDB2, SMC1A, CHI3L2, CSF2, CHRDL1, CXCL6, KCP, CERS4, TFCP2L1, TFPI2, ADGRD1, PDGFRL, MUC7, NBPF26, KCNA2, KLHL38, RAI2, MEGF10, PLD5, TCEAL7, DBP, ITGB3, NDC80, SPTBN2, SLC16A13, AIFM3, PDLIM5, PNPLA3, CLIC2, HSD11B1, PKP1, CCR1, SESN2, CEBPB, EPB41L3, LCP1, SOX4, C5orf46, FTL, IQGAP3, GPR27, HEXA, MCTP2, PNLIPRP3, KIF15, FASN, C6orf141, UBE2C, EPHA3, COXFA4L3, ANXA10, HDAC10, TGFB2, GIMAP8, PADI2, INSYN2A, SLC67A1, GLCCI1, MANEAL, FOXL2NB, ANLN, TAFA5, ESAM, LAMA3, SULT1C2, EID3, PACSIN3, FOXE1, LCE2A, RFX8, KCNE4, CPAP, DSP, AJUBA, EME2, EIF1AY, TNFSF4, ENKUR, CD93, FAM149A, SLC16A1, PIEZO2, PLP2, COLEC10, CD70, SLCO2B1, RBPMS2, MTHFD1L, DIXDC1, CDH2, H2AC8, SLC8A1, KIF20A, HOXB13, GALNT17, SOX17, SARM1, CDC20, LRRC15, ACTA2, TBX15, KRT34, HS3ST1, AUTS2, FABP3, PCDH10, ALDH1A3, NME3, NEFH, RASGRP3, ADAM19, PRKAG3, KALRN, EDIL3, PSIP1, CCDC78, CARD11, MAN1C1, FAM110A, PWP2, SNX10, CPVL, FAM24B, APBB1IP, TMEM229B, GALNT14, FPR1, SORCS2, MMP12, TRPM2, RHOJ, GPR150, SLC7A2, CYS1, PCDHA6, ZFP92, NRAP, C1QTNF9B, MAOB, PTGDS, PLEKHG2, ZWILCH, TMEM240, RPS4Y1, ADAM28, CES1, CPS1, NPTX1, TAGLN, CDH4, SAXO2, PSG4, DEPTOR, STPG1, TRIM14, ZNF280A, SMYD3, GLRX, BDH1, IL6, ZFY, TIGD7, NPTXR, BLM, CKMT2, MNX1, TNR, MAMDC2, HOXD11, LUZP4, TSLP, ATP6V0D2, IL13RA2, POGLUT2, TMEM151A, AS3MT, EEIG1, CTSK, TMTC1, MSLN, SLC38A5, TFAP2D, KRABD1, ADGRL4, SNAI1, THBS1, GREB1L, SRRM3, ESPL1, PKNOX2, RFLNA, IER3, MAOA, SLC1A7, HNRNPA1, CDK1, CLIC6, GSTT2B, FOXG1, QPRT, DMBT1, SLC5A3, HSPB1, PODXL2, CNTNAP2, PAPPA2, TGFB1I1, PLXDC1, TPX2, IGFBP5, MAMDC4, DUSP15, DAW1, SLC30A3, PLAAT1, EN1, HMCN1, PDPN, TMEM132E, MYLIP, CNGA3, CKB, PLXNA4, PKIA, JAG2, NEK10, SYN3, PLAT, CCN5, KCNK6, CLCN7, CCN2, ASPNAT, PI16, ESM1, SHISA2, SLC48A1, USH2A, LBX1, PRR11, GCOM1, SHH, F3, KRTAP21-2, VAMP1, KCNK12, CCL13, PBX1, JPH2, ZNF438, TRIM63, HSF4, CTTNBP2, TRIM55, TRIP13, KIF1A, PKMYT1, PRPS2, PTGER3, TRPC4, CACNG8, BARD1, VIPR1, DTL, SLC7A8, BPGM, FMN2, FAM89A, DGKA, CLDN1, SLC22A3, TPPP, PSG9, SLCO2A1, PNPLA7, GBP1, CHAD, DDIT4, PNMA2, MAF, GPM6B, SIPA1L1, CSRNP3, ARSJ, BOK, MYBL1, GULP1, CCL2, KCNQ5, NXPH3, ASF1B, MPZL3, DCLK2, PECAM1, MTHFD2, SLC35G2, GPX7, RGS19, SULF2, HAPLN1, ADAMTSL1, RIPOR3, NMB, KLHL3, MAGED4, LRP3, HSPB6, MAGED4B, DLX1, MYO18A, ABTB2, H2BC5, TOM1L1, RAB6B, G0S2, NTF3, NEGR1, WNT5A, LNX2, MLPH, PRSS3, KIAA0319, PDZK1IP1, ULBP2, DNER, NAP1L2, RNF157, ZNF69, RPS4X, DMPK, CD36, SHROOM2, BGN, TMEM140, ST8SIA5, ACKR3, ABI3BP, MAP1LC3A, CACNA2D2, FDCSP, GATD3, CA8, FSCN1, TCIM, PODN, SLC38A1, MMP19, FAM43A, XG, CCL7, SAA2, PDE1B, THRB, TIMP3, MPV17L, CHSY1, MGAT5B, TTC12, MAP2, KIFC1, GPIHBP1, ZFPM2, NALF1, SLC43A3, SAA1, SLC46A3, APOL1, INA, GJA1, H2AC19, TRIM67, RERG, HSPA12A, LRRC32, STK17B, GATA4, ISOC1, LYST, TNFRSF11A, CNTNAP3B, PAX8, HLX, RIPK4, ZSCAN31, ANKRD9, PLEKHG4, HSD17B14, BRINP1, GALNT18, TMEM119, ELFN1, ADCY1, MARK1, CSGALNACT1, EN2, STON2, ARHGEF37, HOXC6, DRP2, ABCG1, ETV4, RGPD6, RAB11FIP1, LYPD1, WNT16, RASIP1, MAP3K9, SPP1, CCRL2, ABCC3, KRT81, ADGRF5, N4BP3, CDH6, SMIM3, CD248, IRF5, BMP2, AKR1B1, IGFBP3, SLC2A1, TOP2A, GYG2, ARHGAP29, ILDR2, CSPG4, DOCK3, KCNK15, CDHR1, KDM5D, MSRB3, GCKR, HOXC9, HES6, FBXO41, P2RY1, GRB14, KCNJ4, ADAMDEC1, PTGS1, CALB2, TIMP1, COX20, BST2, BNC1, MOXD1, SERPINA9, TMOD1, FAM174C, BANK1, PRKCB, CDKN2A, IQSEC3, TPST2, RAET1G, SH3BP1, PLEKHA6, RAP1GAP, VCAN, SPINK1, TRIM6-TRIM34, CXCL8, RSAD2, IFT81, CSTB, AMOT, CRYAB, CCDC188, CNTNAP3, TINAGL1, GBP4, MGP, SLC16A11, RGS11, CRACD, PHLDA3, SIRPB1, NOS3, HOXB6, ABHD14A-ACY1, SLC22A9, KCNN2, NPIPA5, MROH9, LDAH, CORO1A, PDCD1LG2, MMP16, GLB1L2, AKR1C2, CCNO, CYRIA, TBX1, SLFNL1, HLA-F, KLF5, MVD, ADAMTS6, SHANK3, TNXB, COXFA4L2, SELENOT, FOLR3, FJX1, ADCY4, NET1, TMEM233, GRIN2A, SEMA5A, FRMPD4, NMNAT2, IL19, UPK3BL1, PRKAA2, PCYT2, STEAP3, ADORA2A, SERPINB7, ANKFN1, ATP1A3, SFRP1, CD200, ADAMTS15, OPCML, LYNX1, TRIM29, CLEC18A, SMOC2, PNMA6A, ARMCX6, MACROH2A2, KCNV1, CRLF1, PDE7B, ITGAV, ALDH4A1, IFIT2, FERMT2, CALD1, ISLR, SYNGR1, TNFRSF21, HAGHL, HAS3, F11, TMT1A, KCNQ3, BBS5, CDK2, SYBU, DCHS2, IKBIP, COL4A5, LIMCH1, HIC1, SPRR2A, OGDHL, RCAN3, PLA2G3, SFRP4, TMTC2, AKR1C1, PHLDB2, TGM2, PREX1, IFITM1, GPER1, IGF2BP3, CDCP1, PTMS, RASL10B, CCDC81, NCAPG, FNBP1L, CDH5, CD274, SERPIND1, ALX1, RAB33A, SV2A, CDK15, PRDM1, BRSK1, ALOXE3, B3GALT4, ATP1B1, CFAP410, AFF2, INSYN1, NFATC4, CTSF, LRP4, DGCR6, PLAAT4, LRRC3, PTPRN2, IL12A, GCSAML, ANGPTL1, RGS20, ADGRF4, HAUS4, TMEM255B, ACSS3, LURAP1, ADAP1, EZR, PRNP, GPAM, SLCO1A2, SIGIRR, SPRR2D, TNFRSF14, DLGAP5, TFEC, HMOX1, PLAU, CPT1C, ATRNL1, PIK3IP1, TDRD9, NDNF, GALNT10, HOXD4, PDK4, BUB1B, HOXC10, IL11, IFI27, CSF3, INTS13, HBEGF, IDUA, CHMP4C, GAS7, FAM167A, PIANP, IL36B, PGBD5, OLFML2B, CD40, HCLS1, GAD1, PCSK9, ZNF219, FOXC2, SLC22A15, NEFL, IFITM10, SCG5, PLCG2, RAB23, SEZ6L, FRMD3, NIPAL1, TDRD1, CYP2S1, TDRD12, LIMS4, PALMD, RSPO4, BZW2, ZPLD1, GALNT9, KCNN4, PDE3A, GPR4, KCTD8, WDR89, PBX3, RRM2, STBD1, SELENOP, STC1, ERAP2, MYBL2, TCF7, ITGA11, CRISPLD2, CCL20, STX1B, MMP10, MAPK8IP2, ANKRD33, FAM107B, IRX3, NCS1, AKAP12, JPH1, PHGDH, ZNF709, CCND2, AMTN, HLA-B, NINJ1, TYW1B, NLGN4Y, GBP5, ZDHHC6, TMPRSS9, PUDP, ITPRID1, CKAP2L, KCTD4, KCTD16, FRMD4A, PALM, UBASH3B, TNFAIP2, CTNS, USP9Y, NR4A3, HMX1, MXRA5, POLE2, EFHD1, CNN1, RASD1, PEDS1-UBE2V1, NEDD9, IGFN1, LAMC2, CLCN4, HRK, TRPV2, UGT2B7, ESPNL, ITGB8, ADGRB1, ACTG2, TMEM179, HOXB9, ARHGAP20, H1-2, EHF, LTBP1, TCF4, HOXB5, FBXL16, ARHGDIG, KIF4A, FMR1NB, PRRT2, ARHGAP25, RGS5, MYH14, OAS2, VGLL3, WWTR1, CTNND2, EMILIN2, MMP1, CPNE7, JDP2, F10, ARHGEF4, POU5F1B, ENTPD3, FAM216A, NCAM1, POTEC, TMEM54, CADM1, NPPB, LMOD1, CSF1, LHCGR, PAQR4, RBP1, H2BC12, PPP2R2C, CNNM1, MAN1A1, EPHA5, OXTR, RPS24, PMP22, NRK, FHL1, SIPA1L2, VAMP8, RGS4, LGALS3, SSTR1, C16orf89, HOXB7, PTPRN, HDAC1, DEPP1, HSPB7, SERTAD4, EFNA5, RAB38, FBLN7, MYOCD, PLCXD2, HEPHL1, PCDHAC2, POSTN, KDR, PTN, GRAMD1C, MMP17, TMEM74B, ADRA2C, TIPE3, SUSD5, GLIPR1, CACNA1H, POGLUT3, FAM180A, ELN, IL24, STX11, PRXL2A, LRRN2, MARCKSL1, TFF1, FOXF2, IGF2, RNF182, SERPINA3, MYCT1, PDLIM3, CFH, PITX1, SULT4A1, GNG2, COL17A1, LRATD2, HSD17B2, SH2D5, SEMA6D, BRIP1, NKX6-1, DPP10, AMIGO2, APOLD1, HSPB8, SLC6A17, DPP4, SHC2, KCNJ12, HGD, HS3ST2, SCD, SULF1, SNCB, CALML6, DMKN, MAB21L1, PLK2, RGN, FTCDNL1, CPB1, BMP6, TMTC4, PLXNB3, PLA2G4A, MYEOV, CCDC190, KIF23, ADCY5, TMEM200A, OLFM1, BEGAIN, EMB, LSS, PKP3, TM6SF1, FNDC1, PENK, ZNF460, STMN3, PLAAT3, SPATA31H1, EPHB4, FHIT, PF4V1, MASP1, CTPS2, CASKIN1, GASK1B, CEMIP, TTK, CADM3, UTY, NCALD, GUCY1A2, MRGPRF, ALOX15B, UNC5A, SFRP2, TMEM25, ANKRD1, ALDH1A1, STARD5, GPRC5C, RASGRF2, EPPK1, BCAM, AEBP1, SPANXB1, DSG2, MYRF, GNA14, FER1L6, GABBR2, VSTM2L, C1QTNF5, CD82, EMP2, TNFRSF11B, PNMA3, ZMAT4, DUSP4, DIRAS2, MEST, ACTBL2, ANXA8, HRNR, FZD6, HAS2, JSRP1, AGT, ADAMTS1, MAPK13, PCDHGA1, DYDC2, KCNN3, FOXL2, TES, SPTBN4, ATP8A2, ANO4, RIMS4, CHURC1-FNTB, IGSF9B, ENC1, CNTFR, TAC1, FGF16, SYNJ2, LIPG, PMEPA1, NID2, TP53I11, THBD, SCIN, ZFPM1, NES, SELPLG, PRDM16, GPX4, ZSCAN18, FCRLA, EPOP, RIPK3, SOX8, SYPL2, KCND3, ANGPTL4, TSPAN13, NPAS1, CCK, GPR173, PHYHD1, SLC45A2, FAT3, PNP, RASA2, SHANK2, CACNG6, GBX2, DDX43, ANGPTL2, KCNJ2, CSF2RB, EIF4EBP3, SPSB4, COL4A1, RTN4RL2, SHROOM3, SOX15, NPTX2, SLC37A1, SPEG, PEX6, CTPS1
Column: 13036_2024_457_MOESM1_ESM.xlsx-Sheet_1-Gene

Paper: PMC11523773
